Paper: PMC12890031
Gene lists read by software from the paper's tables and supplementary files (Rummagene). Names were converted to human gene symbols, whatever the organism studied; row order is not kept.

Column: iai.00270-25-s0001.xlsx-Media-Unnamed_17
Genes (1604): A2M, AARS1, AASDHPPT, ABHD14B, ABRACL, ACAT2, ACBD3, ACLY, ACO1, ACOT7, ACP3, ACP5, ACTB, ACTG1, ACTG2, ACTL6A, ACTN1, ACTN4, ACTR1A, ACTR2, ACTR3, ACY1, ACYP2, ADA, ADAM10, ADAM15, ADAM17, ADAM9, ADAMDEC1, ADAMTS4, ADARB1, ADGRL2, ADGRL3, ADH5, ADK, ADSL, ADSS2, AFM, AFP, AGFG1, AGO2, AGRN, AGT, AHCY, AHNAK, AHSA1, AHSG, AIFM1, AIMP1, AIMP2, AIP, AK1, AK2, AKR1A1, AKR1B1, AKR7A2, ALAD, ALB, ALCAM, ALDH16A1, ALDH1L1, ALDH9A1, ALDOA, ALDOB, ALDOC, ALYREF, AMPD2, AMY1B, ANP32A, ANP32B, ANP32E, ANPEP, ANXA1, ANXA11, ANXA2, ANXA4, ANXA5, AOC3, AP1B1, AP1G1, AP1M1, AP2A1, AP2B1, AP2M1, AP2S1, AP3M1, APBB1IP, APEH, APEX1, API5, APIP, APLP2, APMAP, APOA1, APOB, APOBEC3G, APOBR, APOC1, APOC2, APOC3, APOE, APOH, APOM, APP, APRT, ARCN1, ARF3, ARF4, ARHGAP1, ARHGAP18, ARHGDIA, ARHGDIB, ARPC1A, ARPC1B, ARPC2, ARPC3, ARPC4, ARPC5, ARPC5L, ARSA, ASAH1, ASF1A, ASL, ASS1, ATIC, ATOX1, ATP1A1, ATP1B3, ATP5F1A, ATP5F1B, ATP6AP1, ATP6AP2, ATP6V1A, ATP6V1B2, ATP6V1D, ATRN, ATXN10, AXL, AZU1, B2M, B3GALT6, B3GAT3, B3GNT2, B4GALT1, B4GALT3, B4GAT1, BAG2, BANF1, BASP1, BCAT1, BCL2L13, BCLAF1, BID, BIN1, BIN2, BKGD, BLMH, BLVRA, BLVRB, BMP1, BMP8B, BOLA2B, BPNT1, BPNT2, BROX, BSG, BST1, BTD, BTF3L4, BUB3, BUD31, BZW1, C1QBP, C1QTNF3, C3, C4A, C4BPA, C5, C7, C9, CA2, CAB39, CACNA2D1, CACYBP, CADM1, CALM1, CALR, CALU, CAMK1, CAND1, CANT1, CANX, CAP1, CAP2, CAPG, CAPN1, CAPN2, CAPNS1, CAPRIN1, CAPZA1, CAPZA2, CAPZB, CARS1, CASP3, CAST, CAT, CBFB, CBL, CBR1, CBX3, CBX5, CCAR1, CCAR2, CCDC47, CCL5, CCN2, CCT2, CCT3, CCT4, CCT5, CCT6A, CCT7, CCT8, CD109, CD14, CD276, CD300A, CD33, CD36, CD44, CD53, CD55, CD63, CD81, CD82, CDC37, CDC42, CDH13, CDH6, CDK6, CDKN2C, CDON, CDV3, CEMIP2, CES1, CFB, CFD, CFH, CFI, CFL1, CFP, CHD4, CHI3L1, CHID1, CHIT1, CHST11, CHST14, CHURC1, CIRBP, CKAP5, CLEC11A, CLEC3B, CLIC1, CLIC4, CLINT1, CLN5, CLSTN1, CLSTN2, CLSTN3, CLTA, CLTC, CMAS, CMPK1, CNDP2, CNN2, CNPY2, CNPY3, CNTN1, COCH, COL10A1, COL11A1, COL1A1, COL1A2, COL3A1, COL5A1, COL6A1, COL6A2, COL6A3, COLGALT1, COMP, COPA, COPB1, COPB2, COPE, COPG1, COPS2, COPS4, COPS5, COPS6, COPS8, COPZ1, CORO1A, CORO1B, CORO1C, COTL1, COX6B1, CP, CPA1, CPD, CPE, CPN1, CPNE1, CPNE2, CPOX, CPPED1, CPQ, CPSF3, CPSF6, CPSF7, CPVL, CREG1, CRISPLD1, CRK, CRKL, CRTAP, CRYZ, CS, CSE1L, CSF1, CSF1R, CSK, CSRP1, CST3, CSTA, CSTB, CSTF3, CTBS, CTPS1, CTSA, CTSB, CTSC, CTSD, CTSH, CTSL, CTSS, CTSV, CTSW, CTSZ, CUL2, CUL3, CUL4A, CUL5, CUTA, CUTC, CYCS, CYFIP1, CYRIB, CZIB, DAG1, DARS1, DBI, DBN1, DBNL, DCPH1, DCPS, DCTN1, DCTN2, DCUN1D1, DDAH2, DDB1, DDRGK1, DDT, DDX1, DDX17, DDX39B, DDX42, DDX5, DDX6, DEK, DENR, DERA, DHX15, DHX9, DIABLO, DIAPH1, DLD, DNAJB1, DNAJB11, DNAJC8, DNAJC9, DNASE2, DNM1L, DNM2, DNPEP, DNPH1, DPP3, DPP7, DPP9, DPYSL2, DRAP1, DRG1, DSC2, DSG2, DSTN, DUSP23, DUSP3, DUT, DYNC1H1, DYNC1LI1, DYNLL1, DYNLRB1, ECHDC1, ECI1, ECM1, EEF1A1, EEF1B2, EEF1D, EEF1G, EEF2, EFEMP1, EFHD2, EFNB1, EFTUD2, EHD1, EHD4, EIF1AY, EIF2A, EIF2B1, EIF2S1, EIF2S2, EIF2S3, EIF3A, EIF3B, EIF3C, EIF3D, EIF3E, EIF3F, EIF3G, EIF3H, EIF3I, EIF3J, EIF3K, EIF3L, EIF3M, EIF4A1, EIF4A2, EIF4A3, EIF4B, EIF4E, EIF4G1, EIF5, EIF5A, EIF5B, EIF6, ELAVL1, ELOB, ELOC, EMILIN2, EML2, EMP3, ENG, ENO1, ENO3, ENOPH1, ENPP2, EPRS1, EPS15, EPS15L1, ERAP1, ERH, ERO1A, ERP29, ERP44, ESD, ETF1, EVL, EWSR1, EXOSC2, EXTL2, EZR, F10, F11R, F13A1, F2, F5, FABP4, FABP5, FAF1, FAH, FAM20C, FAM3C, FAM50A, FAP, FARSB, FASN, FAT1, FBLN1, FCER1G, FCGBP, FCGRT, FCMR, FDPS, FEN1, FERMT3, FGB, FGFR1, FH, FHL1, FKBP1A, FKBP2, FKBP3, FKBP4, FLNA, FLNB, FMOD, FN1, FN3KRP, FNTA, FSCN1, FSTL1, FTH1, FTL, FTO, FUBP1, FUCA1, FUCA2, FURIN, FUS, FUT8, G3BP1, G3BP2, G6PD, GAA, GALC, GALM, GALNS, GALNT1, GALNT2, GALT, GANAB, GAPDH, GARS1, GART, GBA1, GBE1, GC, GCLC, GDF15, GDI1, GDI2, GET3, GFPT1, GFUS, GGACT, GGCT, GGH, GGT1, GLA, GLB1, GLG1, GLO1, GLOD4, GLRX3, GLUD1, GM2A, GMFB, GMFG, GMPS, GNAI2, GNAI3, GNAS, GNB1, GNB2, GNPDA1, GNPDA2, GNPTG, GNS, GOLIM4, GOLM1, GOT2, GPC1, GPC3, GPC4, GPI, GPNMB, GPS1, GPX1, GPX3, GPX4, GRB2, GRN, GSN, GSR, GSS, GSTA5, GSTO1, GSTP1, GTF2F2, GUSB, GYG1, GZMA, H1-4, H1-5, H2AC20, H2AC21, H2AZ1, H2BC18, H3-3B, H3-7, H3C12, H3C13, H4C16, H6PD, HABP2, HADH, HAGH, HARS1, HAT1, HAVCR2, HBA2, HBD, HBE1, HCFC1, HCLS1, HDAC1, HDAC2, HDGF, HDGFL2, HDHD2, HEBP1, HEBP2, HEXA, HEXB, HGFAC, HGS, HINT1, HLA-A, HLA-B, HLA-C, HLA-E, HMBS, HMGA1, HMGB1, HMGB2, HMGB3, HNMT, HNRNPA0, HNRNPA1, HNRNPA2B1, HNRNPA3, HNRNPAB, HNRNPC, HNRNPD, HNRNPDL, HNRNPF, HNRNPH1, HNRNPK, HNRNPL, HNRNPM, HNRNPR, HNRNPU, HNRNPUL2, HP1BP3, HPCAL1, HPD, HPRT1, HPX, HRNR, HSP90AA1, HSP90AB1, HSP90B1, HSPA13, HSPA1A, HSPA4, HSPA5, HSPA8, HSPA9, HSPB1, HSPD1, HSPE1, HSPG2, HSPH1, HYOU1, IARS1, ICAM1, ICOSLG, IDE, IDH1, IDH2, IDI1, IDUA, IFI30, IFT25, IGF2, IGF2R, IGFALS, IGFBP2, IGFBP3, IGFBP4, IGFBP7, IGLL5, IGSF8, IL1RAP, IL1RN, IL4I1, ILF2, ILF3, ILK, IMMT, IMPA1, IMPDH2, INHBA, INPP5D, IPO11, IPO5, IPO7, IPO9, IQGAP1, IRGQ, ISG15, ISOC1, IST1, ITFG1, ITGA4, ITGA5, ITGAL, ITGAM, ITGAX, ITGB1, ITGB2, ITIH1, ITIH2, ITIH3, ITIH4, ITM2B, ITM2C, KARS1, KCNAB2, KHDRBS1, KHSRP, KIAA0319L, KIF5B, KNG1, KPNA2, KPNA3, KPNA4, KPNB1, KRT1, KRT10, KRT14, KRT2, KRT5, KRT6A, KRT9, KTN1, KYAT3, KYNU, LACTB2, LAIR1, LAMB1, LAMP1, LAMP2, LAMTOR2, LAMTOR3, LAMTOR5, LAP3, LARS1, LASP1, LCAT, LCP1, LDHA, LDHB, LDLR, LECT2, LFNG, LGALS1, LGALS3, LGALS3BP, LGALS9, LIPA, LMAN2, LMNA, LMNB1, LMNB2, LNPEP, LOXL4, LPL, LRG1, LRRC59, LRRFIP1, LSM2, LSM3, LSM4, LSM7, LSM8, LTA4H, LTBP1, LTF, LUC7L2, LUM, LYN, LYPLA2, LYZ, LZIC, MACROH2A1, MACROH2A2, MAD2L1, MAGOH, MAN1A1, MAN1A2, MAN1B1, MAN2A1, MAN2B1, MAN2B2, MANBA, MANF, MAP1S, MAP4, MAP4K4, MAPK1, MAPK14, MAPRE1, MARCKSL1, MAT2A, MAT2B, MATN2, MATR3, MB, MBTPS1, MCM2, MCM3, MCM6, MCTS1, MDH1, MDH2, ME1, MEPE, MERTK, MESD, METRNL, MFGE8, MGAT1, MGAT2, MGAT5, MGP, MICAL1, MIEN1, MIF, MILR1, MINPP1, MIX23, MMP1, MMP12, MMP13, MMP14, MMP19, MMP2, MMP7, MMP9, MMRN2, MOB1B, MRC2, MRTO4, MSN, MSR1, MST1, MTA2, MTDH, MTHFD1, MTPN, MTREX, MVD, MYDGF, MYH14, MYH9, MYL12B, MYL6, MYO1E, MYO6, NAA10, NAA15, NACA, NAE1, NAGA, NAGK, NAGLU, NAMPT, NANS, NAP1L1, NAP1L4, NAPA, NAPRT, NARS1, NASP, NAXE, NBL1, NCAM1, NCK1, NCKAP1L, NECTIN2, NEDD8, NENF, NEO1, NEU1, NFYC, NIBAN2, NID1, NIF3L1, NIT1, NIT2, NLN, NME1, NME2, NME3, NMI, NOMO1, NONO, NPC2, NPEPPS, NPLOC4, NPM1, NQO1, NQO2, NRAS, NRDC, NRP1, NSF, NSFL1C, NT5C2, NTRK1, NTS, NUCB1, NUCB2, NUCKS1, NUCLEOLIN, NUDC, NUDT21, NUDT3, NUDT5, NUMA1, NUTF2, OAF, OGN, OLA1, OLFML3, ORM1, OSTF1, OTUB1, OXCT1, P3H1, P4HB, PA2G4, PABPC1, PABPC4, PABPN1, PACSIN2, PAFAH1B1, PAFAH1B2, PAFAH1B3, PAICS, PAIP1, PAK2, PAM, PARK7, PARP1, PARVG, PAXX, PBDC1, PCBD1, PCBP1, PCBP2, PCDH20, PCDH7, PCDHB2, PCDHGA11, PCDHGC3, PCMT1, PCNA, PCOLCE2, PCSK6, PDCD10, PDCD5, PDCD6, PDCD6IP, PDCL3, PDGFA, PDGFD, PDIA3, PDIA4, PDIA6, PDLIM1, PDLIM5, PDLIM7, PDXK, PDXP, PEBP1, PECAM1, PEPD, PFAS, PFDN2, PFDN4, PFKL, PFKP, PFN1, PGAM1, PGD, PGK1, PGLS, PGLYRP2, PGM1, PGM2, PGM3, PGP, PHGDH, PHPT1, PICALM, PIGR, PINLYP, PIR, PITHD1, PITPNB, PKM, PLA2G15, PLAA, PLAU, PLAUR, PLBD2, PLCG2, PLD3, PLD4, PLEC, PLEK, PLG, PLIN3, PLOD1, PLOD3, PLPBP, PLRG1, PLS3, PLTP, PLXDC2, PLXNA1, PLXNB2, PNOC, PNP, PNPO, POFUT1, POLR2G, POLR3B, POSTN, POTEF, POTEI, PPA1, PPA2, PPCS, PPIA, PPIB, PPIC, PPIE, PPIF, PPIH, PPM1F, PPM1G, PPME1, PPP1CA, PPP1R7, PPP2CA, PPP2R1A, PPP2R2A, PPP2R5D, PPP3CA, PPP5C, PPP6C, PPT1, PRCP, PRDX1, PRDX2, PRDX3, PRDX4, PRDX5, PRDX6, PREP, PRG2, PRG4, PRKAR1A, PRKAR2A, PRKCSH, PRMT1, PRMT5, PROCR, PROS1, PRPF19, PRPF4, PRPS1, PRSS2, PRSS3, PRTN3, PSAP, PSAT1, PSMA1, PSMA2, PSMA3, PSMA4, PSMA5, PSMA6, PSMA7, PSMB1, PSMB10, PSMB2, PSMB3, PSMB4, PSMB5, PSMB6, PSMB7, PSMB8, PSMB9, PSMC1, PSMC2, PSMC3, PSMC4, PSMC5, PSMC6, PSMD1, PSMD11, PSMD12, PSMD13, PSMD14, PSMD2, PSMD3, PSMD4, PSMD6, PSMD7, PSMD8, PSME1, PSME2, PSME3, PSPC1, PSPH, PTBP1, PTER, PTGDS, PTGES3, PTGR1, PTPA, PTPN11, PTPN6, PTPRC, PTPRE, PTPRF, PTPRG, PTPRJ, PTPRK, PTPRS, PUF60, PURB, PVR, PXN, PYCARD, PYGB, PYGL, PZP, QARS1, QDPR, QPCT, QPRT, QSOX1, RAB11A, RAB11B, RAB13, RAB14, RAB1A, RAB2A, RAB4A, RAB5C, RAB7A, RABGGTA, RABGGTB, RABL6, RAC1, RAC2, RACK1, RAD23B, RAN, RANBP1, RANBP2, RANBP3, RANGAP1, RAP1A, RAP1GDS1, RAP2B, RARS1, RASA1, RBBP4, RBBP7, RBKS, RBM12, RBM17, RBM3, RBM8A, RBMX, RBP4, RCC1, RCC2, RCN1, RDX, RECQL, RET, RGN, RHOA, RMDN1, RNASE4, RNASET2, RNH1, RNPEP, RO60, RP2, RPA1, RPA3, RPE, RPL10, RPL10A, RPL11, RPL12, RPL14, RPL17, RPL18A, RPL22, RPL23, RPL23A, RPL24, RPL26, RPL27, RPL3, RPL30, RPL31, RPL34, RPL35A, RPL5, RPL7A, RPL8, RPLP0, RPLP1, RPLP2, RPN2, RPRD1B, RPS10, RPS11, RPS12, RPS13, RPS14, RPS15, RPS15A, RPS16, RPS18, RPS19, RPS2, RPS20, RPS21, RPS23, RPS24, RPS25, RPS27, RPS27A, RPS28, RPS3, RPS3A, RPS4X, RPS5, RPS7, RPS8, RPS9, RPSA, RRM1, RRM2, RSU1, RTCB, RTN3, RTN4, RUVBL1, RUVBL2, RWDD1, S100A11, S100A4, S100A6, SAE1, SAFB, SARNP, SARS1, SART3, SCG2, SCLY, SCP2, SCPEP1, SCUBE1, SDC2, SDC4, SDCBP, SDF4, SDSL, SEC13, SEC22B, SEC23B, SEC24C, SEC31A, SELENOP, SEMA3A, SEMA4C, SEMA4D, SEMA7A, SEPHS1, SEPHS2, SEPTIN11, SEPTIN2, SEPTIN6, SEPTIN7, SEPTIN9, SERBP1, SERPINA10, SERPINA7, SERPINB1, SERPINB6, SERPINB8, SERPINC1, SERPIND1, SERPINE1, SERPINE2, SERPINF1, SERPINF2, SERPING1, SERPINH1, SERPINI1, SET, SEZ6L2, SF1, SF3A1, SF3A2, SF3A3, SF3B1, SF3B2, SF3B3, SF3B4, SFPQ, SH3BGRL, SH3BGRL3, SH3KBP1, SHBG, SHMT2, SIAE, SIL1, SIRPA, SKIC8, SKP1, SLC16A1, SLC16A3, SLC1A5, SLC3A2, SLITRK4, SMAP2, SMARCC1, SMARCC2, SMC1A, SMC3, SMCHD1, SMNDC1, SMPD1, SMPDL3A, SMS, SND1, SNRNP200, SNRNP70, SNRPA, SNRPA1, SNRPB, SNRPB2, SNRPD1, SNRPD2, SNRPD3, SNRPE, SNRPF, SNX12, SNX2, SNX3, SNX9, SOD1, SOD2, SON, SORD, SPARC, SPAST, SPINT1, SPN, SPOCK1, SPP1, SPTAN1, SPTBN1, SRGN, SRI, SRM, SRP14, SRP9, SRPRA, SRRM1, SRRM2, SRSF1, SRSF2, SRSF6, SRSF7, SSB, SSBP1, SSRP1, ST13, ST14, ST3GAL1, ST3GAL4, STAG2, STAM, STAM2, STC2, STIP1, STK10, STK24, STMN1, STOM, STRAP, STXBP2, SUB1, SUGT1, SUMF2, SUMO1, SUMO3, SUPT16H, SUPT5H, SUPT6H, SWAP70, SYNCRIP, TAC4, TAGLN2, TALDO1, TARBP1, TARS1, TATDN1, TBCA, TCEA1, TCERG1, TCP1, TES, TF, TFG, TFRC, TGFB1, TGFB2, TGFBI, TGOLN2, THBS1, THBS4, THOP1, THRAP3, THSD7A, THUMPD1, TIAL1, TIE1, TIMP1, TIMP2, TIPRL, TKT, TLE3, TLN1, TLR2, TM9SF2, TMA7B, TMED10, TMED7, TMEM109, TMEM59, TMOD3, TMPO, TMSB10, TMSB4X, TNFRSF1A, TNFRSF1B, TNFRSF21, TNPO1, TNXB, TOLLIP, TOP1, TOR1A, TOR1B, TPD52, TPD52L2, TPI1, TPM3, TPM4, TPP1, TPP2, TPR, TPT1, TRA2B, TREM2, TRIM28, TSG101, TSLIG1, TSN, TSNAX, TTN, TUBA1C, TUBA4A, TUBB, TUBB1, TUBB4B, TUBB6, TWF2, TWSG1, TXN, TXNDC12, TXNDC17, TXNDC5, TXNL1, TXNL4A, TXNRD1, U2AF2, UBA1, UBA2, UBA3, UBAC2, UBAP2L, UBE2A, UBE2D2, UBE2E1, UBE2H, UBE2I, UBE2J1, UBE2K, UBE2L3, UBE2M, UBE2N, UBE2R2, UBE2V1, UBE2V2, UBFD1, UBLCP1, UBTF, UBXN7, UCHL3, UCHL5, UFC1, UFD1, UFM1, UGGT1, UGP2, ULBP2, UNC5B, UPP1, UROD, USO1, USP14, USP15, USP5, UXS1, VAMP7, VAPA, VARS1, VASP, VAT1, VBP1, VCL, VCP, VEGFA, VEGFC, VIM, VLDLR, VNN1, VNN2, VPS25, VPS26A, VPS29, VPS35, VPS4B, VSIG4, VTN, WARS1, WASHC2A, WBP2, WDR1, WDR77, XPNPEP1, XPO1, XPO7, XPOT, XRCC5, XRCC6, XRN2, XYLT1, YARS1, YBX1, YKT6, YTHDF3, YWHAB, YWHAE, YWHAG, YWHAH, YWHAQ, YWHAZ, ZC3H15, ZYX
